Paper: PMC8881922
Source: Rummagene, which extracts columns of genes from supplementary tables. Genes are given as human symbols even where the study used another organism, and not in the table's order.

Column: ijgm-15-1879.nxml--Id
Caption: COX analysis, these genes were shown to become independent prognostic factors (Tables 1 and **Tables 2**)  Multivariate Cox Analysis Showing the Hazard Ratios (HR) of Different FactorsRPS19RPS23RPS29FAURPS15ARPS6RPS5RPS16RPS14RPS27A
Genes (10): FAU RPS14 RPS15A RPS16 RPS19 RPS23 RPS27A RPS29 RPS5 RPS6
